Paper: PMC4110737
Gene lists read by software from the paper's tables and supplementary files (Rummagene). Names were converted to human gene symbols, whatever the organism studied; row order is not kept.

Column: 1471-2105-15-S7-S11.nxml--Unnamed_0
Caption: toxic functions associated with protein misfolding or aberrant interactions with RNAs or other proteins [**1**]  Length of poly-Qs in polyglutamine diseasesATXN1ATXN2ATXN3CACNA1AATXN7ATXN8TBPHTTATN1AR
Genes (9): ATN1, CACNA1A, ATXN3, AR, TBP, HTT, TWNK, ATXN7, ATXN1

Column: 1471-2105-15-S7-S11.nxml--Gene
Genes (10): ATN1, HTT, AR, ATXN2, TBP, ATXN8, ATXN3, ATXN1, CACNA1A, ATXN7
